Source: Rummagene, which extracts columns of genes from supplementary tables. Genes are given as human symbols even where the study used another organism, and not in the table's order.

Genes (1628): CERS5, KIF23, WFDC2, LIMK2, IER2, SPINT1, IGF2R, DLGAP4, GAPDH, DGKZ, SNRPN, CAPN2, ORMDL2, SLC7A8, HADHA, HSPA9, ZFTRAF1, CLIC4, GOLGB1, DLX5, AMOT, ATXN2L, COX7B, IRX4, RNASE1, RER1, NUCLEOLIN, SAT1, TOB1, EIF4A1, PSMC1, NPEPPS, ATP6V0D2, CCNF, AATF, APOE, JUND, SCPEP1, MRPS15, ACBD3, TUBB, RGS16, H2AJ, PRAP1, SQSTM1, PIK3C2A, GDF15, SUPT6H, YPEL3, SLC1A3, CCPG1, BMP7, EXOSC10, BHLHE40, RGS3, GABARAP, SH2B2, GSK3B, MSX2, GCM1, HES4, DNAJB1, SASH1, CCKBR, THOC2, RFLNB, CCT5, SGPL1, EIF5A, TFPI, XIAP, BZW2, DNAJB9, ASAP2, NES, YPEL2, DLG5, APOBEC3C, AARS2, UGP2, ITM2B, COMMD7, TBL1X, FBLN1, LAMTOR5, CEBPD, DDX3X, LRP10, C1orf115, CCT3, CLTA, ZFAND2B, CREBRF, EGLN3, ATP5MG, LAMA1, SOCS3, TMEM167A, CDKN1C, CTSL, CEBPB, HDHD3, PLEKHB2, SEPTIN7, CITED4, VPS53, ATP5F1E, NPC2, ZNF875, SLC7A7, ATP6AP1, RGCC, POLR2J3, MANEA, YWHAH, CDC42SE1, FADS3, CLDN4, FEZ2, VAMP3, NMU, LPIN1, LEUTX, CHD2, MKNK2, TRIM28, PIM3, PIF1, CLK3, DNAJB2, TRAPPC6B, MED13L, TGFB1, FOXH1, MXRA8, SNF8, TUT4, RFLNA, AGPAT2, LAMC1, PCMTD1, TNFRSF10B, MRPL3, PPIB, FABP3, MPP3, TINAGL1, COPS6, TMEM41B, RENBP, CDC5L, ANKRD10, CRTC3, EBP, SELENOT, NCOA3, WDHD1, MCTS1, RALBP1, DOT1L, UBE2G2, LAMP2, GALNT11, PPFIBP1, ATP8B1, CPSF4, DYNC1LI2, USP15, PPM1D, KDM6B, MCUR1, NKAIN4, GAL, CDK1, HAND1, RGL3, KLF5, HSPB1, SERPINE1, PSMC4, EHD4, SEMA7A, MRPL51, COLEC12, VWA1, CUTA, ATP6V1H, TRAF4, SUCLG1, GADD45A, JPT1, NPTX1, CRIPTO, SERINC2, CDH1, LLGL2, PRKD2, MRPL12, DNMT3B, FDXR, SPTBN1, ANP32B, PRKRIP1, VGLL1, RCAN3, NKD2, PPP1R15A, MAP1LC3A, SIPA1, DDR1, KIF2C, NDUFC1, PSAP, TRIP10, SRPK3, BTG3, TMEM59, EPS8L2, WASHC4, ERBB3, EPCAM, RAB17, VASH2, PLEC, ZNF280A, MRPS9, SPATS2L, CHMP4C, GSKIP, SNRPB2, ATG3, SAP18, EIF1, HES2, TRIML2, H2AC25, BSDC1, PTMA, GSN, NFATC1, OVOL1, ARMCX3, FURIN, TNFAIP8, GATA2, HSPA1B, CFL1, QPRT, KMT2C, CD55, H2AC20, SEPHS2, PFKP, PRPF38B, MT-ND1, EIF4A2, DGKA, HCAR2, C19orf85, MUC15, TPR, PFKFB3, KMT2A, BAZ2B, TERF2IP, PPP1R10, FOXM1, SFN, GREM2, SLC9D1, KAT6A, TUSC3, ZFP36L1, AKIRIN1, LFNG, SINHCAF, SRSF8, TUBB4B, CGA, SPEN, SH3BP5, YY1AP1, MICALL2, YJU2B, FGFR1, TOMM22, STARD10, EMILIN2, DPPA3, CUL4B, TLE1, SREK1, OLR1, NLRP7, ZNF114, MPST, COBLL1, SRM, CACYBP, HSPB8, PHOSPHO1, CYTH2, CIRBP, ZBTB8A, SERPINB9, PNISR, EHD1, PKN2, CENPF, MACF1, SH3KBP1, GTF2B, SPSB1, FMNL1, NRP1, DSP, CDC42EP5, LMNA, PSMD8, SIRT7, TNFSF9, ADAM9, RPS27L, SLC16A3, STC2, STAG2, PPP2R5A, C10orf95, RTF1, MEIS3, DUSP8, ZNF217, GULP1, FLVCR1, MMP14, CFDP1, MTHFR, GPATCH8, LHFPL2, AKAP17A, FRMD4A, CD9, FOXK1, TNFAIP2, GREB1L, DDX17, ATF5, SLC25A36, RMP64, CLMB, SPAG9, ZNF750, FLCN, BTBD10, NAV1, TEAD3, FRAT2, AARS1, CLMP, NUP50, MXD1, MYCL, AFF4, EPB41L3, ARID3A, PGK1, OTUD7B, RBM39, MBD3, TPX2, GSE1, CERS4, AKAP12, EPAS1, ZNHIT6, ABCG2, RGL2, TES, SIAH2, AOPEP, PLAAT3, MGST3, LRBA, ABHD11, PRR13, CD164, COL1A1, ACOX1, NHERF1, TMSB10, CTSH, DAB2, LARP6, GDI1, PNPLA2, TP53I3, ELAVL3, VGLL4, SOD1, TUBA1C, DAPK3, BCL2L1, NRBP2, SAR1A, TRIR, SGK1, TEAD1, IDH1, ARID4B, ARPC2, S100A14, HOOK2, PHACTR1, PRAMEF8, CCSAP, AKNA, ZNF148, DOC2A, TLE3, TESK2, PAPOLA, CSTB, STON2, TMED4, FBXO11, PDP1, SH3BGRL3, PLEKHF1, NASP, PLAU, PKIB, PPP4R2, BASP1, SEPTIN8, EZR, TPRX1, SPTY2D1, TUBB2B, CUX1, SWAP70, ANKRD12, IRF2BP2, WASF2, MED13, HPS4, H1-5, YPEL5, ZFP36L2, CHD9, ALPG, PTP4A2, SNRPC, FOXO6, BEX3, MT-ATP6, HDAC5, SETD5, ARF6, AIRIM, LEFTY2, TPGS1, LSS, VMP1, CNDP2, COBL, KRT19, KMT2E, CAMSAP3, H1-1, AGAP3, SRSF7, CUL2, UCHL1, KREMEN2, PHC2, KDM5B, LRP6, TNNT1, FOXR1, SP1, COQ10A, SMIM10L2A, SAT2, TPT1, STAT6, PGM2, IL6ST, GRN, PDCL3, BRWD1, ZFP42, ECHS1, DUT, CDKN1A, G6PC3, FTH1, AP5B1, SLIRP, TIMCC, NECTIN4, SAR1B, TRIM5, ZBTB5, ZKSCAN1, SUSD2, TTYH1, CAP1, BIN1, ZNF83, P4HA2, NCBP2AS2, TCF7L2, CST3, ST6GALNAC1, GNPNAT1, NR2F2, MAVS, INAVA, NDC80, TBL1XR1, SMG1, MCOLN1, JUP, CRABP2, DNAJB6, GLUD1, SEC31A, HNRNPDL, SSR3, MPHOSPH8, REM1, SPHK1, SLC34A2, WIPF2, NRP2, KIF16B, AIF1L, SLC40A1, MAP7D1, SEC63, SERPINF1, SSR2, SERTAD3, SPTAN1, IMPDH1, CORO1B, PRP4K, CCNT2, TPM1, PNPLA8, SELENOP, CXADR, MESD, LGALS16, PHGDH, H2AC6, SLC7A2, SHPK, PRKCZ, DVL3, MT-ND5, S100A11, REV3L, SLC1A5, ZSCAN4, ZNF75A, PNRC1, HAS2, EFNA1, SERTAD1, DYNLL2, CD24, PHF3, MNMIP1, PGCKA1, L1TD1, FOLR1, CRYBG2, TYMP, LAMA5, AZIN1, TRIM60, HACD2, CELF1, SLC2A3, BORCS6, ERVFRD-1, LYN, ZNF791, TNRC6B, ASPM, STOM, HLA-B, PRPSAP1, FUBP1, CAMTA2, GABARAPL1, AURKB, NSD3, SMS, NME1, PHLDA3, MTARC2, LPGAT1, CALM2, RFNG, RAB11A, DUSP1, ATF7IP, CDC42, C8orf33, MIDN, RHOU, NME2, GGA1, TMEM64, RIOK3, NRBF2, MDM2, PURB, PDPN, NAV2, CYP11A1, PRPS1, CEP164, TCEA1, IFRD1, BCL9L, ZBTB43, RBCK1, ERRFI1, SPPL2A, ITGB1, PICALM, SIAH1, RHBDF1, UBE2H, RDX, NME3, CD63, COL4A2, RESF1, CYP2F1, RAB11FIP4, C1orf35, CD81, LDHB, MKI67, NDUFC2, USP47, TRIM73, SUN1, RBM47, SNX2, ZCCHC8, SSBP2, MT-CO3, AIRE, KRT8, MRPL40, ENO1, MGST2, GATA3, RIPOR2, CLCN7, TRIB3, GUK1, SREBF1, ANPEP, SOWAHA, PRKAB2, IL32, CDCA4, CYB5R1, BICD2, BRDT, DRAM1, RAN, SMAD7, STX3, CHCHD2, FAM107B, BCAT1, BICD1, DPP7, CCDC88B, KLF17, CALD1, ATM, PINK1, PRELID1, CRIP1, PTN, FNBP1L, RAD9A, SLC30A2, COX20, SNX3, YBX3, UAP1L1, TMEM52B, B4GALT1, MARVELD3, RNF213, TPM4, BIRC6, FXYD4, KPTN, COX6B2, HAP1, CCDC71L, CACUL1, ZNF91, EEF1D, UHMK1, LRRC59, ISYNA1, FTL, PTPRF, UBE2B, RICTOR, HIC2, SACK1F, ARL4C, TAF12, KIAA1217, SERP1, CAMK2N1, TFEB, HSD17B1, ACKR3, ADA, MBNL3, ABR, FST, NLRP2, FNIP2, LBH, TNFRSF12A, PPIG, LTBP3, ZNF580, NDUFB2, WRAP73, RAB11FIP1, ARHGAP29, PSAT1, LRCH4, ZNF292, CCNL2, ABCD4, VASP, SOX12, ADTRP, ZNF581, COL6A2, FDX1, AURKA, LAD1, TUBB4A, RSRC2, CECR2, CCNA1, YAP1, FOSL2, UTF1, FHIP1B, MYO6, MSTO1, BIRC5, SFXN1, IGFBP2, ID2, PTTG1, PLAAT4, TBC1D1, DLX3, TMEM154, NEU1, NFAT5, SNX5, STS, SMARCA1, GADD45B, NPM1, NQO2, GDI2, PITX1, FLRT3, STK17B, PLPP3, FAM184A, RHOBTB3, SCAMP4, LCOR, PPP2CB, GATA6, HNRNPC, FAM110A, ARL8A, MT-ND3, FAM89A, NID1, SLK, CAMLG, FABP5, SEC11A, ZMAT3, WBP2, MAP3K8, AK4, DBR1, ALYREF, ASXL1, GNAI3, WIPF1, RASSF8, POLR2H, LMF2, KHDRBS1, NDFIP1, SDC1, ADGRG1, POLH, GRINA, TMEM51, ATP9B, L3MBTL1, TXNIP, ENY2, JUN, CTSB, B2M, ZNF891, CAST, FUCA1, MDM4, SLC44A2, CCNB1IP1, POU5F1, RAB6A, SAMD4B, IER5L, ATP5PB, GNG5, RASSF7, CDV3, NSD1, CCNA2, HP1BP3, UBL5, DDIT3, ATP5MK, LRRC32, BUB1, MAP1LC3B, PXDC1, UBC, ZNRF1, PEAK1, RETREG2, SIL1, ARRDC3, ATP1A1, METRNL, KANK4, NR2F6, HMGB2, BATF3, POMP, CSF3R, IFI6, MT-ND6, PCLAF, PHLDB3, FADS1, MPZL1, EPM2AIP1, H1-3, PHLDA1, H1-10, KTN1, BCL7A, KALRN, ZNF639, PXDN, PDE4C, CSTA, ACAT2, PGM1, RRBP1, ERVW-1, CCND1, LRP2, DDB2, PLXNA3, MYLIP, TAGLN2, CDCA7L, AMOTL2, LARP1B, CTNNB1, WSB1, MX1, PHACTR4, METRN, CCSER2, MT-CO1, RANBP1, SLC22A11, IMP3, H2AX, CENPA, MLXIP, GSTK1, PRRC2B, KPNA2, EMP3, FAM151A, SKA3, TGFBR3, CHKA, LITAF, RAMP1, PTBP3, DGKH, CYBA, ARHGAP24, BOLA3, FABP7, BAZ2A, TXNRD1, IRF7, MBD3L2B, MVP, EVA1B, FUT8, NQO1, TFIP11, OPTN, BTG1, PRDX1, C11orf96, EPSTI1, GRIP2, CDX1, TAF13, LMBRD1, THOC5, FAM89B, ARID1A, SEMA6A, TMEM52, HMGB1, SEC61G, HOMER2, SSBP3, KHDC1L, LY6G6C, SYTL1, HNRNPR, TULP4, ZNF555, CTH, ITSN1, CD46, CLIP1, UQCC4, CRACR2B, SEPHS1, CAMK2D, TMEM144, HUS1, MARCKS, CEBPA, CD320, MXRA7, SLC35E4, RRAD, MTHFD2, ELMO1, PKP2, TACC3, PABPC1L, UBE2F, NOL4L, ATXN3, PWWP2B, ABCB8, XAGE2, KLHL18, FERMT2, BRI3, MRPS18C, ABCA1, TOP1MT, NHP2, PLTP, KIF9, PCMT1, PALLD, PLK1, RTL8C, AP2S1, RTN3, RCOR1, ZNF296, BSG, PURA, WDR45B, NAT9, UFC1, GRB7, KHDC3L, GPX2, KAT14, EZH1, PNKP, DND1, SRA1, APP, PRDX5, WDR47, FXYD6, RNASEK, DLGAP5, DRAM2, P2RY6, CCT7, CDKN1B, CLDN7, RRM2, TMTC3, TCEAL9, GRAMD2B, ITPRIPL2, MFN1, UTRN, PIM1, KIFC2, MOB3B, HEBP2, PUF60, PMAIP1, GPCPD1, ZNF605, ATP2B1, AKAP9, BIK, USP7, SON, RTN4, PERP, CSNK1G1, S100A13, ZNF43, NET1, WLS, STK11, KLHL17, BRD2, LAPTM4B, ADI1, SNX8, DSC2, RMND1, SYT2, ZDBF2, SSB, CEP350, ATMIN, HSPH1, TFAP2C, KAZN, AKAP8L, RPS19BP1, NR6A1, HMGCL, MGRN1, GCC2, SLC20A1, RAC1, DCAF6, TNIP2, PRKCH, PLOD2, BICDL2, CSRP1, F11R, EFNB2, BEX2, SEPTIN11, RBM5, MPP1, SNAPC3, PLK3, ANXA3, SLC38A6, TOX4, FRMD4B, TSPYL2, SOX4, IL11, GSTA4, TACC1, PTTG1IP, HLA-C, ZNF195, GPRC5A, F2RL1, ZNF451, ATF3, NADK, SERINC1, TFAP2A, TC2N, GGNBP2, SOCS4, NCBP3, KRAS, IER5, WNK1, PPP2R5E, KLF10, SNX15, VTCN1, AEN, UBIAD1, RPL22L1, INTS11, PABPC1, PDCD2L, PON2, IQGAP1, ENAH, A4GALT, CCDC50, YIPF4, SPARC, MRPL11, DLL3, TCF25, SRSF2, SEM1, LYPD6B, MRPS25, MAST4, KRT7, RASGRP2, MIF, NHLRC3, SP3, TSPAN14, LSM3, TMPRSS11E, ASAP1, PYCARD, HRK, HMGB3, DUSP14, CYP19A1, NXN, FGF4, CHD7, PALM2AKAP2, HYCC1, FNIP1, ATP6V1C2, H2AZ1, TYRO3, H3-3B, GOLGA7, TNK2, PAFAH1B1, NUPR1, UBE2A, MAP3K2, POLR2L, YWHAZ, DST, ACO1, HMGN1, PDGFRA, FOXI3, VAPA, BTG2, HAPLN1, PLEKHH3, PTAR1, CHMP1B, SNRPG, HNRNPF, UBE2R2, SEMA4C, TET1, PNN, AVPI1, KLHL24, FNDC10, ESCO1, ZMYM2, RRM2B, RNF24, DAG1, CDC25B, CDC42EP1, ACAP3, PGF, KDELR2, C1orf21, SETD2, GLRX, CMTR2, TUBB6, MIB2, ATF7IP2, CHMP2A, MLLT11, SFRP1, FUCA2, TFB1M, IQGAP2, HSPA1A, PPP6R1, ALPP, HMOX1, AGAP1, TUG1, KRT23, TOGARAM1, PABPC4, STX16, ANKRD11, PLLP, ABRACL, DMAC1, PARP1, GAS6, RAB3IL1, NUSAP1, ENO2, OST4, RPS26, CADM1, JMY, LY6E, APLP2, CD99, TBX3, KPNA1, RFK, CCNB1, PLPP1, CDYL, CNN3, ASS1, STMN1, UBE2T, DYNC1H1, MIIP, PTP4A3, SHC2, GNB1, BBC3, ASH1L, MRPS23, BAIAP2L1, GRHL1, SIRAL2, LSM6, RHEB, SLC2A1, MAFG, CTNND1, SLC12A4, RPP25, HMMR, LAMP1, MT-ND2, PNRC2, SNRPD1, CENPW, NUAK2, ANXA2, SLC3A2, S100A6, MTUS1, SULT4A1, RALGAPA2, UBE2J1, SLC12A3, HINT1, HAGHL, MBD3L2, QTRT1, SIRAL1, STX5, AHNAK, GDF3, PRKAG2, CTSV, PFDN2, H3Y1, MAP4K4, POGZ, MTDH, ARGLU1, SYF2, PLIN2, PIDD1, CDC20, CKS1B, TENM3, FXR1, TMBIM6, SDE2, MED19, SULT1A1, TKT, MCFD2, CORO1A, ADM, MT-CYB, CCDC144A, TBCA, ZFHX3, TRIP6, EEF2, RHOV, PRTG, CENATAC, HK1, CAPN1, MCOLN3, CPNE1, SLC4A2, RNF113A, RAB25, ARID1B, MINDY2, SP6, KLF3, LPIN2, LCP1, HMGN2, ZNF644, S100A10, PARVA, FXYD5, MAGI3, GSTO1, SOX15, EIF2S1, MMP23B, MAD2L1, VPREB3, H1-0, ZNF706, SESN2, BCAM, CD70, UPF3A, CYP2S1, DNAJC15, HEXIM1, LDHA, ODC1, DMKN, MSI2, CTSZ, ACAP2, CBX4, NBDY, UBXN1, CHKB, SERPINB6, FSCN1, SPSB3, KRT18, SNX27, CLK1, TWIST1, HEXB, FGF2, FOXO3, MT-CO2, GJA1, EIF4A3, EIF5, DENR, UBR5, BAMBI, LRRFIP1, TUBB2A, SDC4, MUC4, TMEM259, TMUB1, SMTNL2, PIM2, CCNL1, FAF1, NOP56, E4F1, SRSF3, MAD2L2, RBBP6, UQCRQ, MT1H, SPON2, TRABD, SLC38A1, PSMD12, IGF2BP1, UBXN4, USP34, NIBAN1, PLD3, RHOC, TOMM6, TRPM7, NKTR, PROCA1, FZD3, EIF4G2, KANSL1, UBXN7, KLF6, SLC16A1, TCEAL4, MACROH2A1, HPGD, BEX4, HNRNPD, CITED2, PRC1, TOP2A, RSF1, BIN2, ATP11A, TINCR, NFKBIA, PUM1, WEE1, GTSE1, SLC25A5, PIP5K1A, SMAGP, CDC50A, SLC6A19, HSPE1, GSTP1, ENC1, AMDHD2, TMA7, RPAP2, RUNX1, S100A16, VEGFA, TAF7, DNPH1, ACP5, ENTPD8, ITLN2, ZBTB24, GLUL, TSPAN15, HIGD1A, DPPA5, AK3, DDIT4, SLC35E2B, PPP1R18, ELF3, PIP4K2A, CKS2, NPW, ORAI1, ATG9B, DDX6, UBE2C, EMP2, ULK1, RHBDL1, TSR1, ATRX, MYOF, PAFAH1B2, NDUFB3, GNA12, COL6A1, OLAH, S100P, OSBPL9, WNT6, HAGH, BLVRB, SSBP1, H4C3, FKBP1A, HERC4, RRAGC, UBE2S, ATP6V0C, AGL, HSPD1, ZFYVE16, TOP1, PJA2, ZFR, MT-ND4, RAP1A, SGPP1, GPBP1, MIA2, TP53INP1, BMPR2, CBLB, PRRC2C, RAB2A, P4HB, EIF4EBP1, CPM, SLC5A3, COX5A, RAB31, FHL2, SCD, DYNC2H1, KDM2A, TTL, CIZ1, FIGNL2, YBX1, NABP1, PGPEP1, MLLT10, NODAL, NICOL1, TRPV2, ZBTB37, PATJ, BBX, SRRM2, TRH, DVL2, ZNF486, CAPG, RAB14, NRARP, L1CAM, AFDN, LAMB1, CYCS, CTBP2, IP6K2, SLC7A4, DYNC2I2, MAX, TET2, EIF2AK1, MRPS12, USP18, EML2, KIFAP3, ESRP1, SLC6A8, IGSF3, POU3F1, MAP1B, NAALAD2, ZNF208, GOLGA4, GADD45G, RSRP1, CEPT1, PNP, PQBP1, PHF20, DCP1A, YTHDF2, BNIP3, CDCA3, MT1X, RAB5IF, PPP1R13L, GNPDA1, ATAD3B, ERICH1, TAF1D, FNDC4, UNC13D, TOR1AIP2, PLAAT5, ASAH1, PLD6, NFATC4, N4BP2L2, RBM3, PDGFA, RYBP, TFRC, ZNF622, SSR4, ERV3-1, TJP1, TUBA1B, ISG15, UBE2E3, ANXA1, DEPP1, B3GNT2, SLC26A6, SLC38A2, TNNI3, AKAP13, NCOR1, NOP10, SLC68A1, MAPK1, PLXNA2, CTNNA1, RIMKLB, CAPN3, KHDRBS3, TMEM54, DHCR24, AAK1
Column: mmc2.xlsx-Markers_res0_5-Markers_for_each_cluster_at_resolution_0_5_using_FindAllMarkers_The_minimum_avg_log2FC_is_0_25_and_p_val_adj_0_05
Caption: population which we named epi-cluster 0–3. A comparison of the DEGs from this cluster (**Table S1**)  Table S1. Marker genes and overrepresentation analyses results for the scRNA-seq clusters

Genes (1616): FERMT2, CDX1, CERS4, NPW, DYNC2I2, DND1, NADK, RNF213, MACF1, KDM2A, AIRE, ASAP2, KREMEN2, ANP32B, FOXK1, EPS8L2, PXDC1, TRIML2, KRT8, ZFAND2B, FTH1, TAF12, IRF2BP2, DAPK3, PROCA1, RAB14, TMEM64, CENPA, ERICH1, SLC40A1, NKTR, TUBB2A, ATMIN, TRIP10, EXOSC10, ACKR3, EPB41L3, CCDC71L, SLC9D1, PFKFB3, IRX4, MX1, ACAP2, PALM2AKAP2, F11R, PNRC2, LOC122539214, GTF2B, SNRPG, NUP50, DUSP14, SREBF1, PGCKA1, ZNF605, COL1A1, VAMP3, RGS3, E4F1, FHL2, AHNAK, CCSAP, FAM89A, TOP1MT, TMEM144, CLK1, ERBB3, SLIRP, INAVA, TPX2, BSG, TFEB, SPSB3, PDGFA, EZR, KLHL18, GDF15, RTN4, TTYH1, GDI2, NRBP2, RTN3, ZNF75A, LAMP2, KRAS, MTHFR, ZFP36L2, KMT2A, BICD1, PSMC1, CYB5R1, SLC1A3, ZNF292, CTSB, NME3, HSPA9, SRSF7, IP6K2, BEX2, DLX5, ISG15, SGPL1, TPT1, NPTX1, AZIN1, CNN3, MAP1LC3B, PNPLA8, G6PC3, ATP6V0C, CCNL2, CDC42EP1, MINDY2, SUN1, PLD6, EMP2, RBBP6, ULK1, FOXO3, CBX4, WDHD1, CLTA, NFAT5, MT1X, CRIPTO, WLS, GSE1, BMPR2, ASPM, NDFIP1, CALM2, AGL, ST6GALNAC1, EZH1, DAB2, SHC2, GAL, KDELR2, PHOSPHO1, METRN, TRH, MGST2, ATP5F1E, ZNF580, ATP5PB, RER1, KHDC3L, ASH1L, KANK4, KTN1, APP, FXR1, TSPYL2, ADM, TBL1X, AKAP8L, ARF6, SLC6A8, PLIN2, ZNF750, PTP4A3, ZBTB24, LRP10, FRMD4B, PIM3, SIL1, SREK1, TUG1, DRAM2, SERTAD3, PRR13, RGS16, PLK3, TCEAL4, TLE1, YPEL2, TESK2, TRIM73, PDCD2L, EPAS1, NICOL1, TPM1, CCPG1, SLC38A2, THOC2, HERC4, ZMAT3, LAMTOR5, UTF1, TNRC6B, PHACTR4, TRIM5, SDE2, LCP1, TMA7, LDHB, HNRNPD, PPP6R1, BOLA3, PRDX5, PLPP3, HEXIM1, SACK1F, MDM4, EPM2AIP1, LBH, ATP6V1C2, MRPS12, HMGN1, SFXN1, UBL5, CLIP1, ZNHIT6, POLR2L, CAPN1, FDX1, FADS1, RHBDF1, CDKN1C, SNX27, TUBB4B, EMP3, CHD9, APLP2, TBX3, CHD2, SLK, FEZ2, YBX3, KIFAP3, SLC34A2, NMU, THOC5, IL6ST, GRB7, PRKCH, KAT14, AFF4, ARHGAP24, CERS5, SHPK, CKS2, SLC12A3, COL4A2, COPS6, DLGAP4, SAR1A, MAP1LC3A, H2AJ, DHCR24, TGFB1, MNMIP1, DNAJB9, COX7B, SPINT1, SIAH1, FTL, MLLT10, CFDP1, MARCKS, ECHS1, PGM1, MYCL, MSTO1, LDHA, SEPHS1, SNAPC3, BICDL2, CKS1B, DVL3, BORCS6, DEPP1, CHCHD2, S100A13, SWAP70, SEM1, CSF3R, CD81, MPP1, HSD17B1, PRKCZ, RIOK3, SLC44A2, FOLR1, PIK3C2A, COMMD7, ELAVL3, H2AC6, CYP11A1, YWHAH, TKT, NQO2, ATM, ATP5MK, PON2, VEGFA, TAF1D, NAALAD2, CHMP1B, PDPN, VASP, ZNF639, FOXO6, FABP3, PLAU, RAB11A, CDK1, ARL8A, DNAJB1, AGAP3, GDI1, COBLL1, PRPSAP1, WIPF2, ABCD4, SINHCAF, RETREG2, RPL22L1, HPGD, USP34, ZBTB8A, PIF1, ABCG2, IL11, PRPS1, BTG2, TFB1M, MIA2, IER5, GULP1, BSDC1, SH2B2, SPTY2D1, SLC20A1, TERF2IP, MRPL11, TBL1XR1, LMBRD1, DPPA5, LRRC32, VTCN1, GSTO1, CPNE1, AMDHD2, SULT4A1, HES2, GAPDH, S100A11, YBX1, TRIP6, AKNA, HMGB3, SSBP2, JUP, MXRA7, SLC5A3, SLC22A11, FOSL2, RIPOR2, MACROH2A1, IFRD1, CFL1, RHOU, STX3, HIGD1A, BTG1, PTMA, CCDC50, ASS1, FMNL1, HACD2, YPEL5, DVL2, SARS1, KMT2E, SEC63, HMGCL, SLC7A8, NDUFB2, SNX5, WFDC2, DNAJB2, SMS, MTARC2, AEN, SLC30A2, PYCARD, PRTG, LHFPL2, CTSZ, BICD2, SYT2, HSPD1, SSR3, PNN, VGLL1, ERRFI1, C19orf85, ZNF43, CCKBR, YTHDF2, BZW2, PJA2, DNAJB6, LRBA, GAS6, ZBTB37, DGKH, EHD4, RSF1, GGA1, WRAP73, SIPA1, LCOR, BUB1, S100A16, ENO1, CAMK2D, UBXN4, HK1, NPM1, ACBD3, KLF10, TNFRSF12A, GADD45G, BIRC5, RAC1, MBD3L2B, MAPK1, PLAAT5, CORO1B, CD70, TOP2A, IMP3, AMOTL2, BAMBI, FADS3, ATP9B, DGKZ, FURIN, H1-3, UBE2F, VMP1, CEBPD, LRP2, OST4, TENM3, MAD2L2, FNIP1, ZSCAN4, PPP1R18, AIF1L, TOMM6, ABR, MRPS23, XAGE2, CCND1, BNIP3, PFDN2, RPAP2, NDUFC2, CELF1, CAPN2, CDC42SE1, ZFR, KLHL24, RPS26, FLRT3, STARD10, KRT7, AKAP9, GNPDA1, MAP4K4, UQCRQ, DUSP1, CAPG, SDC1, SAMD4B, AARS2, PHC2, PPM1D, TOMM22, SUCLG1, PRC1, CEP350, MIIP, TMEM154, CEP164, GSKIP, MEIS3, ANXA1, CTH, LEUTX, NHLRC3, MYLIP, AATF, ITLN2, CLIC4, UBE2J1, CAPN3, DMAC1, GOLGA4, LEFTY2, FXYD4, TBC1D1, CNDP2, SUPT6H, AGPAT2, ADGRG1, FHIP1B, COX6B2, MIB2, GATA6, DYNLL2, UBXN1, SUSD2, MKNK2, PIP5K1A, RAB25, BCAT1, IGF2BP1, UPF3A, PGF, GNG5, KLF3, SOX15, OVOL1, NBDY, CALD1, CITED2, TMEM167A, CCDC88B, MLLT11, KIFC2, ZBTB5, PATJ, RALBP1, GNAI3, C8orf33, REM1, SH3BP5, AKIRIN1, MAGI3, LAD1, CYP19A1, CENPW, L1TD1, GSN, OLAH, ZNF875, MRPS15, MMP23B, NID1, ANKRD11, CTSH, PPP1R13L, PLOD2, SYF2, RANBP1, MMP14, HSPA1B, MBNL3, TMUB1, CADM1, SEMA7A, TINCR, CDC42EP5, DNAJC15, LAMC1, SOX12, MSX2, ATP6V0D2, SMARCA1, BIK, FAM184A, HRK, PURB, IER2, FOXH1, SPTAN1, KIF9, SETD2, CLCN7, GCM1, HAGHL, NCOA3, FNDC4, GATA3, CD9, AOPEP, RFLNB, FAF1, ZNF644, MCOLN1, POMP, TRAPPC6B, AK3, ITPRIPL2, ATP11A, SP1, MPST, SEC11A, ARID1B, TNFAIP2, PABPC1L, CTNNA1, KRT19, RAN, MYOF, RAP1A, H2AZ1, SLC7A2, SSR4, TAGLN2, UBE2A, TCEAL9, AARS1, DDX6, DLG5, NHERF1, HUS1, BHLHE40, YY1AP1, SQSTM1, TSPAN14, TFAP2A, PKIB, PXDN, CSTA, SERPINB6, ZNF891, RMP64, RAB11FIP4, HSPA1A, RENBP, MVP, DYNC1LI2, ESCO1, PALLD, CTSL, UQCC4, CIZ1, SDC4, NDC80, PLK1, LARP1B, PCLAF, ATP5MG, TCEA1, UGP2, RTF1, SNX15, CACUL1, UTRN, ARID4B, EIF2S1, PGPEP1, BRD2, KLHL17, TUBA1C, NR2F2, SCD, DYNC1H1, PIM2, SELENOP, KRT18, NLRP2, DLGAP5, PQBP1, CRIP1, STOM, NEU1, RFNG, PDGFRA, NOL4L, B4GALT1, UCHL1, RSRC2, STS, CTNNB1, ATP6AP1, DPP7, MCFD2, CD24, SNRPC, GRAMD2B, SPATS2L, TES, CMTR2, CHMP2A, DDR1, WDR45B, KMT2C, CDC50A, SON, TMEM52, CENATAC, RBM3, ZNF195, SERPINF1, XIAP, GOLGB1, MPP3, TRIB3, DYNC2H1, BMP7, H1-1, RCOR1, ATF3, DSC2, RSRP1, STC2, SFRP1, PLEKHF1, OLR1, SLC35E4, PUM1, POGZ, DNMT3B, MSI2, SEMA6A, H1-10, HNRNPR, DCAF6, RICTOR, PHLDA1, SEPTIN11, HNRNPDL, QTRT1, ATF5, HMGN2, PAPOLA, LAMA5, SLC6A19, TNK2, GDF3, C1orf35, TMTC3, ZFHX3, GNB1, TMEM41B, GREM2, BBX, PHF3, ASAH1, PMAIP1, CCNT2, AAK1, LITAF, PABPC4, CDH1, PABPC1, RAB3IL1, TP53I3, ITSN1, LMF2, ZNF706, TCF7L2, TFRC, RYBP, EIF2AK1, KLF17, DOC2A, NIBAN1, SOCS3, CRACR2B, PDCL3, PTN, KHDRBS3, UBE2B, BTG3, SRSF2, RNF24, PUF60, FOXM1, NPEPPS, IGSF3, CHKB, EVA1B, ADI1, S100A10, CUL4B, EBP, IGFBP2, MIF, TNFAIP8, ATP1A1, WSB1, NKAIN4, EMILIN2, NECTIN4, CHMP4C, TSPAN15, HOOK2, H2AX, EIF4A1, ZNF791, RHBDL1, CBLB, ADTRP, FNIP2, TEAD1, SASH1, ARGLU1, WNK1, TOB1, VPS53, RAB31, KAZN, GNPNAT1, RASSF8, YIPF4, CYP2F1, F2RL1, SCPEP1, ABRACL, PRKRIP1, UHMK1, DDB2, BIRC6, SSBP1, IMPDH1, PNKP, BTBD10, NRP2, FGF4, SEC61G, H3Y1, OPTN, WASF2, SSBP3, VAPA, SESN2, ABCB8, ERVFRD-1, MUC15, NODAL, CITED4, TOGARAM1, ELF3, WIPF1, MANEA, PLEKHH3, BIN2, PNP, EIF4A2, SLC1A5, RRAGC, TUBA1B, UBE2T, CD99, SAR1B, COBL, TMEM51, RBM5, ZNF296, CCNF, UBIAD1, KLF6, NET1, MXRA8, EFNA1, PCMTD1, AKAP13, CD63, ENY2, RHOV, MED13L, CCT5, BCL9L, CLMP, NR2F6, DAG1, SMTNL2, TPRX1, RAB2A, EPCAM, LSM3, LTBP3, TACC3, LPIN1, NUAK2, HMGB1, POLH, BRWD1, TPGS1, KALRN, NDUFB3, MARVELD3, PDE4C, CD55, AMOT, HADHA, TWIST1, CSRP1, FGFR1, OTUD7B, STX5, ATRX, MYO6, GPX2, SETD5, CDV3, TNNT1, TAF13, P4HA2, HLA-C, STX16, ID2, RUNX1, SNX8, TFIP11, ZMYM2, SERP1, PINK1, GPRC5A, PRPF38B, EIF4A3, SOX4, HIC2, PPP1R10, IL32, MAX, P4HB, RFK, SNX2, MBD3, ACAT2, SERPINB9, IFI6, STAG2, SNRPD1, IQGAP2, PIM1, RIMKLB, RTL8C, DDX17, PDP1, TAF7, RBM47, MPZL1, ATXN3, CCDC144A, ENAH, SEC31A, EEF2, ZNF555, MRPS18C, NOP10, S100P, FRMD4A, FLCN, SCAMP4, CCNB1IP1, JUN, HSPE1, BAIAP2L1, SPSB1, ITM2B, LMNA, SAT2, SOCS4, SAT1, TUT4, MUC4, NCOR1, DDIT3, FZD3, MOB3B, UBE2H, TMED4, PTTG1, SGPP1, DDIT4, GRINA, HEBP2, PPP1R15A, SEPTIN7, TRIM28, GALNT11, FKBP1A, KDM6B, LY6E, FAM89B, TYRO3, ALPP, LRCH4, ANXA3, MED13, CYCS, STON2, MCUR1, STMN1, EIF1, SLC38A6, GJA1, ZNF451, PWWP2B, COX5A, SPARC, SLC35E2B, CAMSAP3, MAP3K8, GREB1L, GPATCH8, ARL4C, CORO1A, LSM6, SIRAL1, MRPL3, RHEB, LLGL2, HAND1, GSTA4, STK11, RRBP1, C10orf95, SRSF8, H2AC20, SERINC2, NFKBIA, PPIB, RNASE1, ATXN2L, FBLN1, GLRX, POU5F1, RESF1, CACYBP, HYCC1, SLC7A7, SEPHS2, PKP2, CREBRF, MDM2, FAM110A, EGLN3, COX20, NRBF2, SIRT7, CD164, PLEKHB2, CDCA3, S100A6, KRT23, VASH2, EIF5A, S100A14, MAP3K2, P2RY6, USP7, BRDT, CIRBP, TFAP2C, FNDC10, ARRDC3, UBC, LAMB1, SLC3A2, PPP2R5E, ABCA1, NDUFC1, CAP1, SNX3, FNBP1L, FSCN1, IGF2R, MRPL51, TXNIP, CAMK2N1, TOR1AIP2, CYTH2, FUCA1, MRPL12, INTS11, GRHL1, HP1BP3, BAZ2B, PLAAT4, NME2, MTUS1, PSMD12, FAM107B, MAP1B, PTPRF, MCTS1, LGALS16, DUT, LRRC59, SLC25A5, NRP1, RBCK1, RMND1, SMIM10L2A, UAP1L1, PARP1, CAST, SERINC1, CCNL1, NABP1, CUTA, AVPI1, CDC25B, CPSF4, SAP18, DUSP8, CRABP2, SLC26A6, BCAM, PEAK1, VPREB3, PGK1, CYP2S1, H1-5, RAB6A, PTBP3, GATA2, CTNND1, LRP6, C1orf21, SLC25A36, EIF4G2, SLC2A3, ATP6V1H, NASP, ASAP1, GTSE1, ADA, PCMT1, USP47, RRM2B, TUSC3, PAFAH1B1, ERV3-1, FIGNL2, CDC5L, FXYD6, METRNL, AFDN, TRPV2, RASSF7, REV3L, NUCLEOLIN, CHKA, KIF2C, JUND, TRPM7, HMMR, PERP, FABP5, TULP4, STK17B, TNFRSF10B, GABARAP, TNIP2, SLC4A2, RGL2, WBP2, LSS, ATG3, MESD, LPIN2, MAD2L1, TGFBR3, NQO1, PRAMEF8, APOBEC3C, POLR2J3, DMKN, ALYREF, HNRNPC, CGA, TRAF4, H2AC25, KIF23, CUX1, HNRNPF, SLC12A4, SLC68A1, ARID1A, MAVS, HDHD3, ANXA2, SRA1, GSTP1, ANKRD12, PIDD1, PRELID1, GLUD1, MIDN, PLPP1, IER5L, PPFIBP1, AP2S1, UBE2S, BATF3, CYBA, RPS19BP1, AURKB, PLXNA2, HPS4, VGLL4, EML2, PRKAB2, AKAP17A, CXADR, GUK1, EIF4EBP1, TPM4, MXD1, PPIG, ANPEP, SERPINE1, RHOC, NPC2, MKI67, RPP25, COLEC12, BBC3, C11orf96, MAST4, ABHD11, TUBB2B, SKA3, FDXR, WASHC4, NLRP7, LPGAT1, SP6, AURKA, KLF5, IRF7, LAMA1, NR6A1, HAPLN1, CTBP2, N4BP2L2, HMOX1, NES, TMSB10, HMGB2, COQ10A, TOP1, TET2, TMEM52B, EPSTI1, TPR, PSAP, CEBPA, GABARAPL1, APOE, SYTL1, GPBP1, DBR1, HSPB8, GRIP2, VWA1, ALPG, ZFP36L1, LFNG, CLK3, SRPK3, YWHAZ, PHLDB3, HINT1, CEPT1, TINAGL1, RAD9A, KIF16B, FAM151A, MRPS25, FUT8, PFKP, SH3KBP1, UBR5, PURA, GRN, CSNK1G1, CDCA7L, CD320, SULT1A1, EEF1D, FABP7, SPTBN1, CRYBG2, CDCA4, EIF5, UBE2G2, CDKN1B, CCNB1, PHF20, NHP2, GADD45B, MFN1, PRKD2, DNPH1, GCC2, ZFYVE16, MRPL40, FRAT2, PARVA, NSD1, MTDH, ACAP3, ARMCX3, CLDN7, ZNF148, PHGDH, HAS2, CDYL, TMEM59, A4GALT, RBM39, KANSL1, TRIM60, IQGAP1, SELENOT, MPHOSPH8, H4C3, FGF2, PRAP1, MCOLN3, LIMK2, ZNF114, ARPC2, PLAAT3, RRM2, RPS27L, B2M, FOXI3, POLR2H, DGKA, YPEL3, UBE2C, UBE2R2, ZNF280A, DPPA3, LAMP1, ATP2B1, TTL, SSR2, CEBPB, AGAP1, PNISR, MGRN1, H1-0, DLL3, ZDBF2, PGM2, B3GNT2, ARHGAP29, GSK3B, NRARP, NAV2, SRM, SPON2, LRRFIP1, ERVW-1, NKD2, CSTB, CTSV, UBE2E3, TC2N, SNF8, SPAG9, NUSAP1, ZFP42, DST, RNF113A, CECR2, JPT1, DRAM1, NXN, WDR47, PSMC4, PTAR1, NOP56, DOT1L, KHDRBS1, KAT6A, TMEM54, SEPTIN8, ODC1, KPNA1, SMAD7, BIN1, UNC13D, BAZ2A, CPM, SNRPB2, ADAM9, AP5B1, CCT3, TP53INP1, CD46, SLC7A4, MRPS9, NFATC4, PPP2R5A, NUPR1, PNRC1, CCNA2, TEAD3, ENC1, ZNF208, C1orf115, SMAGP, RHOBTB3, ZNF91, SPHK1, TACC1, ATAD3B, HAGH, ZNF486, TMPRSS11E, H3-3B, TUBB4A, LYPD6B, ACO1, EFNB2, IDH1, PRRC2C, LY6G6C, ATF7IP, COL6A1, TOX4, QPRT, USP18, SNRPN, PSAT1, ARID3A, PPP4R2, RASGRP2, MBD3L2, TXNRD1, HCAR2, WEE1, MAFG, ATP8B1, SLC38A1, PLEC, TYMP, NCBP2AS2, TRABD, ATF7IP2, BASP1, PLTP, CCSER2, ZNF581, TBCA, SRRM2, PRKAG2, ZNF217, SEMA4C, PHLDA3, PLXNA3, PAFAH1B2, ENO2, KPTN, TSR1, NAT9, TUBB, GLUL, PICALM, TMBIM6, HDAC5, PLD3, SOWAHA, PITX1, CDC42, SERTAD1, PIP4K2A, EHD1, DENR, ENTPD8, CDC20, SOD1, ZCCHC8, AKAP12, SSB, CCT7, SPEN, NAV1, GSTK1, PKN2, GNA12, CUL2, SH3BGRL3, L1CAM, CDKN1A, WNT6, MLXIP, TNFSF9, BRI3, STAT6, ASXL1, POU3F1, RAMP1, HES4, ORMDL2, FLVCR1, PRDX1, MED19, ZFTRAF1, USP15, ZNRF1, SLC16A1, TUBB6, NFATC1, SIRAL2, JMY, RRAD, HSPH1, FUBP1, AK4, RGCC, SPPL2A, ATG9B, DCP1A, YAP1, TLE3, RALGAPA2, CLDN4, PTTG1IP, KHDC1L, ZKSCAN1, CCNA1, ZNF83, HSPB1, BEX3, AIRIM, LYN, CAMLG, KDM5B, SRSF3, TIMCC, BEX4, ZNF622, OSBPL9, ESRP1, NCBP3, ISYNA1, CST3, ACOX1, MAP7D1, CLMB, RAB5IF, GADD45A, CENPF, MICALL2, TJP1, TNNI3, UBXN7, GGNBP2, BLVRB, GPCPD1, HAP1, NSD3, COL6A2, SFN, SLC2A1, PTP4A2, MTHFD2, FST, BCL2L1, TET1, RDX, DSP, HEXB, FXYD5, MT1H, UFC1, SP3, FOXR1, YJU2B, RAB11FIP1, SIAH2, ANKRD10, FUCA2, ELMO1, SGK1, PNPLA2, PHACTR1, NME1, DDX3X, MGST3, SMG1, TFPI, BCL7A, TCF25, ITGB1, ACP5, RGL3, HLA-B, RNASEK, CAMTA2, TMEM259, DLX3, CHD7, HOMER2, RCAN3, KIAA1217, RAB17, FBXO11, KPNA2, LAPTM4B, PPP2CB, LARP6, TRIR, ZBTB43, L3MBTL1, SLC16A3, CRTC3, PLLP, PRP4K, PSMD8, GOLGA7
Column: mmc2.xlsx-Markers_res0_5-Unnamed_10
Caption: population which we named epi-cluster 0–3. A comparison of the DEGs from this cluster (**Table S1**)  Table S1. Marker genes and overrepresentation analyses results for the scRNA-seq clusters

Genes (528): BANF1, NANOG, NIT2, RPL14, COX5B, SNRPG, DCUN1D5, CDCA4, COX6C, RPL7, NME2, ATP5F1A, CDK2AP1, DPPA4, NDUFC2, YWHAB, CAPZB, NUCLEOLIN, NDUFB8, MKI67, PFN1, ATP5MG, COXFA4, NDUFA2, STOM, RBIS, EGFL7, ARPC1A, UQCRQ, METTL5, SURF4, ATP5MC3, PHB2, CHCHD3, NHP2, YWHAQ, CACYBP, LAGE3, ASH2L, SIVA1, COX4I1, RPS27A, SERBP1, POLR1G, PRDX6, ARPC3, AURKA, KPNA2, MAD2L1, ABHD12B, PRPS1, HDDC2, UQCRH, LSM6, XRCC5, RPL26L1, PDAP1, CENPW, SF3B5, MRPL16, NPM1, RPL35A, APELA, IFITM2, RRP7A, CENPA, RFLNB, PYCR1, RANBP1, PSMB7, MT1G, CHCHD5, PDIA6, UQCRC2, LSM5, NDUFA7, SSBP1, PLBD1, TUFM, ANAPC11, EIF3F, TCP1, SRSF9, MRPL21, PSMD8, OLAH, TIMM50, MICOS10, MRPL51, SNRPC, RPL6, MRPS23, LSM7, LAMTOR5, CKS1B, H4C3, TIMM10, MRPL41, MIS18A, NT5DC2, MLEC, RRAD, TMSB10, TPI1, MRPS34, ABRACL, IGFBP2, COX8A, TIMM8A, SLC16A10, TARS1, NDUFA6, NDUFS6, TUBA1C, SRM, CCT5, COA4, TMPO, NUSAP1, NDUFA9, HMMR, DPPA2, CENPN, KHDC1L, MAPKAP1, ISOC2, ARPC4, FRAT2, TSFM, CDC20, BIRC5, HCCS, MT-ND3, RPS28, POLR2L, PTTG1, AK4, UQCR10, SERPINB6, DNAJA2, SNRPF, GLIPR2, CFL1, NANS, NAP1L1, SELENOW, TMEM160, VTI1B, MRPL54, MCM5, ATP5MC2, RRM2, SERPINB9, PSMC4, POMP, PRAP1, CEP15, PPIA, PHB1, NME1, PSMB3, COX14, XRCC6, TMA7, FUOM, NDUFA3, NDUFA12, RBM8A, H2AZ1, MTIF2, HSPA8, PGK1, GMNN, PRDX4, KIF23, MDH2, PRDX1, DCTPP1, PDCD5, ERP29, RAD51, HSBP1, HINT1, PLK1, ATG3, PSMB1, TMX4, GCSH, ASRGL1, SLC25A3, G6PC3, SNU13, SRSF2, MSH6, NEDD8, SNF8, PPIF, MIF, SSU72, EBPL, FDPS, GADD45GIP1, DNAJC19, HSPE1, MRPS12, AURKAIP1, MT-ND1, VDAC3, POU5F1, MRPL18, POLD2, PIN4, NDUFB6, SEC61B, MT-CYB, COX7A2, FGF4, RGCC, POP7, EIF1AX, PAICS, CSDE1, UBE2T, ATP5MF, SRSF3, ARPC1B, PPA1, MDH1, RBX1, RPS6, PRDX2, COPS9, MCM4, H3-3A, CCNA2, MRPS17, SUB1, PHF5A, MT1X, VDAC1, NDUFB10, GNPNAT1, CALM3, PSMB2, NUCKS1, OSTC, ATP5F1D, TK1, HNRNPM, NDUFS5, MRS2, FXYD5, AP2S1, PGAM1, MRTO4, SNRPD1, CAPG, WARS1, GRSF1, RTRAF, DKC1, DPPA5, DNMT3L, HMGB1, CRIP1, ATP5MJ, HAX1, MYL6, ATP5PF, FKBP4, CDA, SSB, EXOSC3, ARLN, RPL7A, CHURC1, MT-ATP6, TRPM4, PRELID1, DNPH1, CCT7, STMN1, SEC61G, ARL2, UACA, MRPL37, CD320, COX5A, MRPL36, C1QBP, PDHA1, TOMM5, BTF3, NDUFB9, UBE2I, UBL5, CD81, JPT1, RPS17, CALR, NDUFB3, HMGB3, HNRNPAB, CENPF, UBA52, LDHB, BCL2L12, TIMM8B, TUBA1B, ATAD3B, KHDC3L, SNRNP25, DMAC1, FAM162A, APRT, MTHFD1, TPX2, TOMM40, SEM1, PPIB, EIF3K, SLIRP, CCNB1, CBX1, PYGB, ERH, SDHD, FDFT1, DUT, HEBP2, LRRC59, MT-CO1, PSAT1, COPE, DCPH1, MT-ND2, MRPL3, SLC37A4, FBP1, SNRPD2, GDF3, C19orf53, DBI, SLC25A39, NASP, CIAO2B, CCT4, NUDT1, FOXH1, MT1M, RND2, RPS26, TXN, HSPD1, ACAT2, ADISSP, DLG3, MRPS16, SOX2, CRIPTO, NDUFA8, HSP90AA1, RPL11, ADI1, MT-CO3, COX6B1, PTMA, EIF3I, TRAPPC2L, BOLA3, SEPHS1, SSNA1, CTSC, TUBB6, NDUFA13, SNRPN, TMEM14B, PDHB, RPS3, PINK1, UBE2C, APOC1, TERF1, GTF3A, MRPL14, ATP5F1B, HMGB2, PTGES3, RPSA, DHCR24, REX1BD, UQCRFS1, SOD1, MT1H, DDT, CHCHD1, LAS1L, TUBB, RPL23, NDUFV2, LMAN2, ATP5F1C, EIF5A, MRPL11, YBX1, PSMA7, ANAPC15, MT-CO2, TCOF1, TOMM6, TXNL4A, RPS9, SNRPB, DENR, POLR3K, SET, NDUFA11, TUBB2B, ATP5ME, EIF3E, CHCHD2, PSMA2, TMEM258, UQCRB, RPL36AL, TMSB4X, COX17, MRPL4, TOMM22, DEK, NDUFC1, PARP1, UCP2, TIMM13, HNRNPD, OAZ1, MRPL20, PARK7, RAN, LAPTM4B, ANP32E, PPDPF, TOMM7, CCDC124, RPL31, OAT, UGP2, PPP1R14B, SNRPE, MYBL2, POLR2I, NLRP7, HNRNPA1, FEN1, IGSF1, COX7B, UQCR11, TUBB4A, TEAD4, GRPEL1, PDPN, HNRNPA3, NDUFA1, ATP5MK, NPM3, PSMD12, NUDC, H1-1, PA2G4, SRP14, DNAJB6, MRPL47, SPCS1, UBE2S, ATP5PO, GINS2, LSM3, MRPL17, HSP90AB1, LDHA, COX7C, TBC1D23, NDUFB2, MT-ND4L, CYCS, DLGAP5, TMEM141, H2AZ2, EMG1, STOML2, LYAR, MT1E, MRPS7, PARVB, WDR18, ZNF511, MRPL12, TXNDC17, MRPL35, TUBB4B, RABAC1, MT-ND6, RPL27, SNRPA1, PDCD2, CDK1, SSRP1, UTF1, RPA3, EBNA1BP2, CCDC167, AGTRAP, DTYMK, MT1F, NEFH, PDXK, TPM3, RPL35, MT-ND4, MT-ND5, ATP5MC1, NDUFB7, SPIC, MCM6, MRPS24, TOP2A, RUVBL1, NDUFAB1
Column: mmc2.xlsx-Markers_Epiblast-Markers_of_epiblast_which_correspond_to_clusters_0_to_3_vs_the_rest_Only_markers_with_avg_log2FC_0_25_and_p_val_adj_0_05_are_kept
Caption: population which we named epi-cluster 0–3. A comparison of the DEGs from this cluster (**Table S1**)  Table S1. Marker genes and overrepresentation analyses results for the scRNA-seq clusters

Paper: PMC9860119 (part 1 of 2)
